Paper: PMC8728018
Source: Rummagene, which extracts columns of genes from supplementary tables. Genes are given as human symbols even where the study used another organism, and not in the table's order.

Column: fphar-12-805499.nxml--Gene_name
Caption: The identities and abundance changes of these DEGsw and corresponding proteins were shown in **Table 1**  Identities and abundance changes of the 9 DEGsw (fold change >2.00 or <0.50) and corresponding proteinsExpressionTM2D3CACNA2D1LAMP2APMAPERLIN1FKBP9SSR2BCAMITGB1
Genes (9): APMAP BCAM CACNA2D1 ERLIN1 FKBP9 ITGB1 LAMP2 SSR2 TM2D3
